Paper: PMC4737245 (part 2 of 6)
Source: Rummagene, which extracts columns of genes from supplementary tables. Genes are given as human symbols even where the study used another organism, and not in the table's order.

Column: STEM-32-2605-s005.xls-Sheet1-PRCr
Caption: Supporting Information Table 5  Click here for additional data file
Genes (1286): ABCB4, ABCC8, ABLIM3, ACAN, ACAT1, ACE, ACOT12, ACP3, ACTRT3, ACVRL1, ADAD1, ADAM11, ADAM12, ADAMTS15, ADAMTS17, ADAMTS18, ADAMTS2, ADAMTS20, ADAMTS3, ADAMTS5, ADAMTS7, ADAMTSL1, ADCY5, ADCY6, ADCY7, ADCY8, ADCYAP1R1, ADGRA1, ADGRB2, ADGRG1, ADGRG6, ADGRL3, ADM, ADORA1, ADORA2A, ADRA1B, ADRA1D, ADRA2A, ADRA2B, ADRA2C, ADRB1, AFAP1L1, AGAP2, AGBL2, AGO4, AIG1, AJAP1, ALCAM, ALDH1A2, ALOX12, ALOX15, ALX1, ALX3, ALX4, AMN, ANK1, ANKRD44, ANKRD53, ANO5, ANTXR2, ANXA2, AP1S3, APBA1, APBA2, APBB1IP, APLN, ARHGAP20, ARHGAP24, ARHGAP31, ARHGAP6, ARHGDIB, ARRB1, ARSI, ARSJ, ARX, ASB13, ASCL1, ASIC1, ASPNAT, ASTN1, ATOH1, ATOH8, ATP12A, ATP8B1, ATXN1, AUTS2, AVP, AVPR1A, B3GALNT1, B3GALT5, B3GAT2, BACE2, BACH2, BARHL1, BARHL2, BARX1, BARX2, BATF2, BCAN, BCL11A, BCL11B, BCL2, BFSP1, BHLHE22, BHLHE23, BHLHE41, BICC1, BIN1, BMP2, BMP3, BMPER, BMPR1B, BNC1, BOLL, BSX, BTN1A1, BTNL9, C1QL2, C1QL3, C1QTNF4, CACHD1, CACNA1E, CACNA1H, CACNA1I, CACNA2D3, CACNB2, CACNB4, CACNG3, CACNG4, CADM2, CALCR, CALN1, CAMK4, CAP2, CASR, CAV1, CAV2, CBLN2, CBLN4, CBX1, CBX4, CBX8, CCIN, CCKBR, CCNA1, CD302, CD34, CD3E, CD44, CD6, CD70, CD82, CDCP1, CDH11, CDH13, CDH2, CDH20, CDH22, CDH6, CDH7, CDH8, CDHR1, CDK14, CDKN2A, CDX1, CDX2, CDX4, CH25H, CHL1, CHRDL2, CHRM2, CHRM3, CHRNA3, CHRNA4, CHST1, CHST11, CHST2, CHST5, CHST7, CIDEA, CITED1, CLDN23, CLEC14A, CLIC6, CLSTN2, CNKSR2, CNTN1, COCH, COL12A1, COL13A1, COL14A1, COL15A1, COL19A1, COL24A1, COL26A1, COL2A1, COL8A2, COLEC12, COLGALT2, CORIN, CORO6, COX8C, CPE, CPEB1, CPLX2, CPN1, CPNE2, CPNE5, CPNE7, CPXM2, CRABP2, CREG2, CRH, CRHR1, CRHR2, CRISPLD1, CRISPLD2, CRTC3, CRYBA2, CRYM, CSF1, CSMD1, CTHRC1, CTSC, CTSF, CTTNBP2, CXCL12, CXCL14, CXXC4, CYGB, CYP1A1, CYP1B1, CYP26A1, CYP26B1, CYP2R1, CYP4X1, CYS1, DACH1, DAZL, DBNDD2, DBX1, DCAF12L2, DCLK3, DDR2, DDX4, DES, DGKG, DHH, DIRAS2, DISC1, DISP2, DKK1, DKK2, DLK1, DLL4, DLX1, DLX2, DLX3, DLX4, DLX5, DLX6, DMBX1, DMRT2, DMRT3, DMRTA1, DNM3, DOC2B, DOCK3, DOK5, DPF3, DPP10, DPYD, DPYSL4, DRD1, DRD2, DRD4, DRD5, DRGX, DSCAM, DSCAML1, DUOXA1, DUSP15, DUSP2, DUSP8, EBF2, EBF3, ECEL1, EDARADD, EDN2, EDNRA, EDNRB, EEF1A2, EFHD1, EFNA5, EGFLAM, EGR2, EGR3, EGR4, EHD3, EIF4E3, ELF4, ELFN2, ELMOD1, ELN, EMILIN2, EMP2, EMX1, EMX2, EN1, EN2, ENTPD1, ENTPD2, ENTPD3, EOMES, EPHA3, EPHA5, EPHA6, EPHA8, EPHB1, EPHX3, EPHX4, ESR2, ESRRG, ESX1, ETS1, ETV2, EVA1A, EVX1, EVX2, EXPH5, EYA2, EYA4, FA2H, FABP5, FADS3, FAT4, FBLN2, FBLN5, FBP1, FBXL7, FETUB, FEV, FEZ1, FEZF2, FFAR4, FGF10, FGF12, FGF14, FGF16, FGF2, FGF20, FGF5, FGF8, FGF9, FGFR2, FGFR3, FGL2, FHL2, FIBCD1, FIGLA, FKBP6, FLI1, FLRT2, FLT1, FLT3, FLT4, FMN1, FNDC5, FOXA1, FOXA2, FOXB1, FOXB2, FOXC1, FOXC2, FOXD1, FOXD2, FOXD4, FOXE1, FOXE3, FOXF2, FOXI2, FOXL1, FOXL2, FOXP2, FOXQ1, FRAS1, FRMD3, FRMPD1, FRZB, FST, FSTL4, FUT4, FXYD5, FXYD7, FZD1, GAB2, GABBR2, GABRA2, GABRA5, GABRB2, GAD1, GAD2, GAL, GALNT13, GALNT16, GALNT18, GALNT3, GALR1, GATA2, GATA3, GATA4, GATA5, GATA6, GATM, GBX1, GCGR, GDA, GDF6, GDF7, GDNF, GEM, GFAP, GFI1, GFRA3, GFRA4, GHSR, GIPC3, GJA3, GJB2, GLDN, GLIS3, GLRA1, GNA14, GNAS, GNG12, GNG4, GPC5, GPC6, GPR12, GPR139, GPR150, GPR26, GPR3, GPR35, GPR37, GPR45, GPR88, GPX2, GRB10, GREM1, GRIA4, GRID1, GRID2, GRID2IP, GRIK1, GRIK4, GRIN2C, GRIP1, GRM3, GRM4, GRM7, GRP, GSC, GSTK1, GSX1, GSX2, GTF2A1L, GUCY1B1, GXYLT2, GYPC, HAND1, HAND2, HAPLN3, HAS2, HCRTR1, HCRTR2, HDGFL1, HDGFL3, HEBP2, HEG1, HELT, HES7, HEY2, HEYL, HHIP, HIVEP2, HLF, HLX, HMGN3, HMX1, HMX2, HMX3, HNF1B, HNF4G, HOXA10, HOXA11, HOXA13, HOXA2, HOXA3, HOXA5, HOXA6, HOXA7, HOXA9, HOXB1, HOXB13, HOXB2, HOXB3, HOXB4, HOXB5, HOXB6, HOXB7, HOXB8, HOXC10, HOXC11, HOXC12, HOXC4, HOXC5, HOXC6, HOXC8, HOXC9, HOXD1, HOXD10, HOXD11, HOXD12, HOXD13, HOXD3, HOXD4, HOXD8, HOXD9, HPCAL4, HRH1, HS3ST1, HS3ST2, HS3ST3A1, HS3ST5, HS3ST6, HS6ST2, HS6ST3, HSF5, HSPB3, HSPB7, HTR1A, HTR1B, HTR1F, HTR5A, HTR6, IGF1, IGF2, IGFBP5, IGSF21, IHH, IKZF1, IKZF3, IL15, IL17RC, IL1RAPL2, IL36R, IL4R, INPP1, INPP4B, INSM1, INSM2, IRF2, IRF4, IRF5, IRGM, IRS4, IRX1, IRX3, IRX4, IRX5, IRX6, ISL2, ITGA1, ITGA11, ITGA2, ITGA7, ITGA8, ITGAD, ITGB3, ITGB8, ITIH5, ITPKB, JPH1, JPH3, JPH4, KCNA1, KCNA2, KCNA3, KCNA5, KCNA6, KCNB1, KCNC1, KCNC4, KCND2, KCND3, KCNE5, KCNF1, KCNH1, KCNH5, KCNJ3, KCNJ5, KCNJ6, KCNJ8, KCNK10, KCNK12, KCNK13, KCNK2, KCNK4, KCNK6, KCNK9, KCNMB4, KCNN3, KCNQ1, KCNQ4, KCNQ5, KCNS2, KCNV1, KCTD1, KCTD8, KIF1A, KIF21A, KIF21B, KIF5C, KIF6, KIRREL3, KL, KLHL1, KLHL14, KLHL40, KLK13, KLRG2, KREMEN2, KRT18, KRT19, KRT4, KRT7, KRTDAP, KY, L3MBTL3, L3MBTL4, LAMA4, LAMC3, LANCL3, LARP6, LATS2, LBX1, LDAF1, LEF1, LEPR, LGALS4, LGI2, LGR5, LGR6, LHFPL2, LHFPL3, LHFPL6, LHX1, LHX2, LHX3, LHX4, LHX5, LHX6, LHX8, LHX9, LIN7A, LINGO1, LINGO2, LIPG, LMCD1, LMO1, LMO2, LMO3, LMX1A, LMX1B, LONRF3, LOX, LOXL2, LOXL4, LPAR3, LPIN2, LRAT, LRFN2, LRFN5, LRP1B, LRRC3B, LRRC4, LRRC7, LRRC8C, LRRC8E, LRRN1, LRRTM1, LRTM2, LTA, LTC4S, LY6H, LYN, LYPD1, MAB21L1, MAB21L2, MAF, MAFB, MAGEE1, MAL, MAL2, MALL, MAP6, MAPK13, MARCHF1, MARCHF4, MARK1, MARVELD3, MBOAT1, MBP, MCOLN2, MCTP1, MCUB, MDFI, MDGA1, MECOM, MEIS1, MEOX2, MESP1, MET, MFAP3L, MFSD2A, MGLL, MID2, MKX, MLKL, MMD2, MMP25, MN1, MNX1, MOGAT1, MOV10L1, MOXD1, MPP2, MSX1, MSX2, MTARC1, MTNR1A, MTNR1B, MYO5B, MYOD1, MYRIP, NAB1, NAGS, NALF2, NBL1, NDN, NEBL, NECAB1, NEFL, NEFM, NELL1, NELL2, NETO1, NEUROD1, NEUROD2, NEUROG1, NEUROG2, NEUROG3, NFATC1, NFIX, NGEF, NGF, NHS, NIPAL1, NKX1-2, NKX2-1, NKX2-2, NKX2-3, NKX2-4, NKX2-5, NKX3-2, NKX6-1, NLRP6, NMBR, NMNAT2, NMU, NOG, NOL4, NOTO, NPAS2, NPAS3, NPNT, NPR2, NPR3, NPW, NPY, NPY1R, NPY2R, NPY5R, NR2E1, NR2F1, NR2F2, NR4A2, NRG3, NRIP3, NRN1, NRP1, NT5C1A, NT5E, NTF3, NTN4, NTRK2, NTSR1, NTSR2, NXPH4, OAF, OLIG1, OLIG2, OLIG3, ONECUT1, ONECUT2, ONECUT3, OPCML, OPRD1, OSBPL5, OSMR, OSR1, OSR2, OTOP1, OTP, OTX1, OVOL1, OVOL2, OXTR, P2RY2, P3H2, PAK6, PAPPA, PAPSS2, PAQR9, PARP8, PAX2, PAX3, PAX5, PAX7, PAX8, PAX9, PCDH1, PCDH10, PCDH18, PCDH7, PCDH8, PCDH9, PCDHB3, PCGF5, PCSK1, PDE10A, PDE11A, PDE2A, PDE3A, PDE4A, PDGFRA, PDLIM2, PDLIM4, PDX1, PER2, PGF, PGR, PHACTR1, PHACTR3, PHKA1, PHLDB2, PHOX2B, PIGZ, PIK3R5, PITX1, PITX2, PITX3, PIWIL2, PKDREJ, PKIB, PKP1, PLAAT1, PLAU, PLCB1, PLCL2, PLCXD3, PLD5, PLEKHG4, PLPP4, PLXNA4, PLXNC1, PLXND1, PMP22, PODN, POFUT3, PON2, POPDC1, POPDC3, POU2F3, POU3F1, POU3F2, POU3F3, POU3F4, POU4F2, POU4F3, PPARA, PPARG, PPM1E, PPP1R16B, PPP1R1B, PPP2R2C, PRDM13, PRDM6, PRDM8, PRICKLE1, PRKCB, PRKCQ, PRKD1, PRKG2, PRLHR, PRLR, PRMT8, PROC, PROK2, PROKR2, PROM2, PROX1, PRPH, PRR15, PRR18, PRRX2, PRSS12, PRSS23, PSMB8, PTCHD1, PTF1A, PTGER2, PTGER3, PTGS2, PTH1R, PTHLH, PTPN5, PTPRB, PTPRE, PTPRT, PTPRU, PTPRZ1, PYGL, QRFPR, RAB20, RAB27B, RAB32, RAB36, RAB38, RAB3B, RAB40B, RAB6B, RAI2, RALYL, RAMP1, RASGEF1C, RASGRF1, RASGRF2, RASL10B, RBM24, RBP4, RBPJL, RELN, RFX4, RGL3, RGMA, RGS10, RGS14, RGS17, RGS6, RGS7BP, RGS8, RHBG, RHOBTB1, RHOJ, RHPN1, RIMS4, RIPK4, RIPPLY2, RIPPLY3, RLN3, RNF144A, RNF144B, RNF152, ROR1, RPRM, RPRML, RRAD, RSPO1, RSPO2, RSPO3, RSPO4, RTN4R, RTN4RL2, RUNX3, RXFP3, RXRG, S100A14, SALL2, SALL3, SAMD4A, SAMD5, SCML2, SCN4B, SCN5A, SCN9A, SCNN1A, SCNN1G, SCTR, SCUBE1, SDC3, SDK2, SEMA5A, SEMA6A, SEMA6B, SEMA6D, SEPTIN8, SERF1A, SERINC2, SERPINE2, SERTAD4, SEZ6, SEZ6L, SFRP5, SGCD, SGPP2, SH3BP5, SH3GL3, SHC3, SHH, SHOX2, SIM1, SIM2, SIX2, SIX3, SIX6, SKOR1, SLC16A14, SLC16A2, SLC18A2, SLC1A2, SLC1A6, SLC22A3, SLC22A4, SLC24A2, SLC24A3, SLC24A4, SLC24A5, SLC25A21, SLC25A24, SLC25A31, SLC26A4, SLC30A10, SLC30A3, SLC32A1, SLC34A2, SLC35D3, SLC35F1, SLC40A1, SLC41A2, SLC44A5, SLC45A3, SLC46A3, SLC4A4, SLC5A1, SLC5A8, SLC60A1, SLC6A11, SLC6A2, SLC6A3, SLC6A4, SLC6A5, SLC7A10, SLC7A11, SLC7A14, SLC7A2, SLC7A4, SLC8A3, SLC9A2, SLCO2A1, SLCO3A1, SLIT1, SLIT2, SLITRK3, SLITRK5, SMAD9, SMARCA2, SMPDL3A, SNAI2, SNCA, SNCAIP, SNCB, SNPH, SNTB1, SORCS2, SORCS3, SOWAHA, SOWAHD, SOX17, SOX18, SOX3, SOX6, SOX7, SOX9, SP110, SP5, SP8, SP9, SPATA22, SPESP1, SPO11, SPOCK1, SPON1, SRD5A2, SSPN, SSTR1, SSTR2, SSTR4, SSTR5, ST6GAL2, ST6GALNAC5, ST8SIA2, ST8SIA3, STAC, STARD10, STK31, STK32A, STK32C, STK39, SUSD3, SVEP1, SYCP1, SYCP2, SYN2, SYT1, SYT12, SYT17, SYT6, TACR1, TACR3, TACSTD2, TAL1, TAL2, TAP2, TBC1D4, TBC1D8B, TBR1, TBX1, TBX15, TBX18, TBX2, TBX20, TBX21, TBX4, TBX5, TBXT, TC2N, TCF21, TDRD1, TDRD6, TEK, TEKT1, TEKT2, TEKT5, TESC, TEX101, TEX11, TGFA, TGFB2, TGFBI, TGFBR3, TGM3, THBD, THBS2, THSD7B, TIMP3, TIPE3, TLCD4, TLL1, TLL2, TLR5, TLX1, TM4SF5, TM6SF1, TMCC3, TMEM108, TMEM121B, TMEM132D, TMEM132E, TMEM163, TMEM178A, TMEM179, TMEM26, TMEM45B, TMEM59L, TMOD2, TMPRSS2, TNFAIP2, TNFAIP8, TNFRSF13C, TNFRSF19, TNFRSF8, TNFSF11, TNFSF13B, TNFSF9, TNXB, TOX, TOX3, TRAF1, TRAF5, TRAM1L1, TRHDE, TRIB2, TRIM47, TRIM50, TRIM62, TRIM66, TRIM7, TRIO, TRPC6, TRPM2, TRPM6, TRPV4, TSHR, TSHZ2, TSHZ3, TSPAN11, TSPAN12, TSPAN2, TUBA8, TWIST2, U2AF2, UBE2L6, UCP1, UNC5C, UNC93B1, UNCX, UPB1, VASH2, VAV3, VAX1, VAX2, VDR, VGLL2, VIPR2, VSNL1, VSTM2A, VSTM2B, VSX1, VSX2, VWA2, VWC2, VWF, WBP2NL, WIF1, WNK2, WNT1, WNT10A, WNT10B, WNT11, WNT16, WNT2, WNT2B, WNT3, WNT3A, WNT4, WNT5A, WNT5B, WNT6, WNT7A, WNT7B, WNT9B, WSCD2, WT1, ZAR1, ZBTB16, ZBTB7C, ZC3H12D, ZDHHC23, ZFHX4, ZHX2, ZIC1, ZIC4, ZMIZ1, ZNRF4

Column: STEM-32-2605-s005.xls-Sheet1-Mikkelsen_Bivalent
Caption: Supporting Information Table 5  Click here for additional data file
Genes (2081): AARD, ABCA3, ABCB4, ABCC3, ABCC8, ABCG4, ABHD3, ABHD8, ABLIM3, ABTB2, ABTB3, ACAN, ACAT1, ACE, ACHE, ACOT12, ACSS1, ACTA1, ACTL6B, ACVRL1, ADA, ADAD1, ADAM11, ADAM12, ADAMTS1, ADAMTS15, ADAMTS17, ADAMTS18, ADAMTS19, ADAMTS2, ADAMTS20, ADAMTS3, ADAMTS5, ADAMTS7, ADAMTS8, ADAMTSL5, ADAP2, ADARB1, ADCY1, ADCY2, ADCY3, ADCY4, ADCY5, ADCY7, ADCY8, ADCY9, ADCYAP1R1, ADGRA2, ADGRG6, ADGRL3, ADM, ADORA1, ADORA2A, ADORA2B, ADRA1A, ADRA1B, ADRA1D, ADRA2A, ADRA2B, ADRA2C, ADRB1, ADRB2, ADRB3, ADSS1, AEBP1, AFAP1, AFAP1L1, AGAP2, AGO4, AHNAK, AK5, ALCAM, ALDH1A2, ALG11, ALOX12, ALOX15, ALOX5, ALX1, ALX3, ALX4, AMIGO1, AMIGO2, AMN, AMPH, ANK1, ANKRD34A, ANKRD53, ANKRD9, ANKS6, ANO5, ANTXR2, APBA1, APBA2, APBB1IP, APLN, APOA5, APP, AQP2, AQP3, AQP5, AQP6, AR, AREG, ARG2, ARHGAP10, ARHGAP20, ARHGAP29, ARHGAP31, ARHGAP33, ARHGAP6, ARHGDIG, ARHGEF17, ARID3C, ARID5A, ARL4C, ARNT2, ARRB1, ARSB, ARSI, ARSJ, ASCL1, ASCL2, ASIC1, ASIC2, ASIC3, ASIC4, ASPHD1, ASPHD2, ASPNAT, ASTN1, ATF3, ATOH1, ATOH8, ATP10A, ATP12A, ATP1A3, ATP1B2, ATP2A3, ATP2B3, ATP7B, ATP8B1, ATXN1, AUTS2, AVP, AVPR1A, AVPR1B, AXIN2, B3GALNT1, B3GALT5, B3GAT2, B3GNT3, B4GALNT1, B4GALNT2, BACE2, BACH2, BAHD1, BAIAP2, BARHL1, BARHL2, BARX1, BARX2, BCAN, BCL11A, BCL11B, BCL2, BCL6B, BCORL1, BDKRB2, BDNF, BEST2, BFSP1, BHLHE22, BHLHE23, BHLHE41, BHMT2, BICC1, BICDL2, BIN1, BMI1, BMP2, BMP3, BMP4, BMP6, BMP7, BMP8A, BMP8B, BMPER, BNC1, BOC, BOK, BOLL, BSN, BTN1A1, C1QL1, C1QL2, C1QL3, C1QL4, C1QTNF4, C2CD2L, CABLES1, CABP7, CACHD1, CACNA1G, CACNA1H, CACNA1I, CACNA2D1, CACNA2D2, CACNA2D3, CACNB2, CACNB3, CACNG3, CACNG4, CADM2, CADM3, CADM4, CADPS, CADPS2, CALB1, CALB2, CALCA, CALCR, CALN1, CAMK1D, CAMK2B, CAMK2N1, CAMK4, CAMKK1, CAP2, CARD10, CARTPT, CASKIN1, CASP7, CASR, CAV1, CAV2, CAVIN1, CAVIN3, CBLN1, CBLN2, CBLN4, CBR3, CBS, CBX4, CBX8, CCDC106, CCDC142, CCDC3, CCDC38, CCDC40, CCDC85A, CCDC87, CCIN, CCK, CCKBR, CCN1, CCNO, CCR10, CD109, CD14, CD24, CD248, CD302, CD34, CD44, CD70, CD82, CDC14B, CDC42EP1, CDC42EP3, CDC50B, CDCP1, CDH11, CDH13, CDH2, CDH20, CDH22, CDH3, CDH4, CDH6, CDH7, CDH8, CDK14, CDK5R1, CDK5R2, CDKL1, CDKN1A, CDKN1C, CDKN2A, CDKN2C, CDS1, CDX1, CDX2, CDX4, CEBPA, CEBPE, CELSR1, CELSR2, CELSR3, CERK, CFAP184, CH25H, CHAT, CHD3, CHL1, CHODL, CHRD, CHRM3, CHRNA3, CHRNA4, CHRNA5, CHST11, CHST2, CHST3, CHST7, CHST8, CHSY1, CIB2, CIDEA, CILP2, CITED1, CITED4, CKB, CLCF1, CLDN1, CLDN11, CLDN23, CLDN3, CLDN5, CLEC14A, CLIC6, CLIP4, CLSTN1, CLSTN2, CMTM3, CNFN, CNIH3, CNKSR2, CNMD, CNNM1, CNR1, CNTN4, CNTNAP1, COCH, COL12A1, COL13A1, COL14A1, COL15A1, COL19A1, COL1A2, COL23A1, COL26A1, COL2A1, COL4A1, COL4A2, COL4A3, COL4A4, COL8A2, COL9A2, COL9A3, COLEC12, COLGALT2, COMP, CORIN, CORO1A, COX4I2, CPD, CPE, CPEB1, CPLX2, CPN1, CPNE2, CPNE5, CPNE7, CPNE8, CPXM1, CPXM2, CPZ, CRABP1, CRABP2, CRACR2B, CREB3L1, CREG1, CREG2, CRHBP, CRHR1, CRIM1, CRISPLD2, CRTAC1, CRTC3, CRYAA, CRYBA2, CRYM, CSDC2, CSF1, CSMD1, CSPG4, CSPG5, CTDSPL, CTHRC1, CTNND2, CTSH, CTTNBP2, CUEDC1, CX3CL1, CXCL12, CXCL14, CXCL16, CXCL5, CXCR4, CXXC4, CYGB, CYP1B1, CYP24A1, CYP26A1, CYP27A1, CYP27B1, CYP46A1, CYP4X1, CYS1, DAAM2, DAB2, DACH1, DAZL, DBN1, DBNDD1, DBNDD2, DBX1, DBX2, DCLK3, DDAH1, DDIT4L, DDX25, DDX4, DEGS2, DES, DGAT2, DHH, DHRS3, DIO3, DIRAS2, DISC1, DKK1, DKK2, DLK1, DLK2, DLL1, DLL3, DLL4, DLX1, DLX2, DLX3, DLX4, DLX5, DMBX1, DMGDH, DMRT1, DMRT2, DMRT3, DMRTA1, DMRTA2, DMRTC2, DNAH11, DNAJA4, DNER, DNM3, DOC2A, DOC2B, DOCK3, DOK1, DOK4, DOK5, DOK6, DOK7, DPF3, DPP10, DPP4, DPYS, DPYSL4, DRD1, DRD2, DRD4, DRD5, DRGX, DSCAM, DSCAML1, DTX1, DTX4, DUOX2, DUOXA1, DUOXA2, DUSP14, DUSP15, DUSP2, DUSP26, DUSP4, E2F6, EBF2, EBF3, ECE1, ECEL1, EDARADD, EDN1, EDN2, EDN3, EDNRA, EDNRB, EEF1A2, EEF2K, EFEMP2, EFHD1, EFNA2, EFNA3, EFNA5, EFNB1, EFNB2, EGFLAM, EGFR, EGR1, EGR2, EGR3, EGR4, EIF4E3, EIF5A2, ELFN2, ELMOD1, ELOVL4, ELOVL7, EMID1, EMILIN2, EMILIN3, EMP2, EMX1, EMX2, EN1, EN2, ENDOD1, ENOX1, ENPP1, ENTPD2, EOMES, EPAS1, EPHA10, EPHA3, EPHA4, EPHA5, EPHA6, EPHA7, EPHA8, EPHB1, EPHB2, EPHB6, EPHX3, EPHX4, EPN3, EPOR, ERBB2, EREG, ESPN, ESRP1, ESRP2, ETS1, ETV2, EVA1A, EVPL, EVX1, EVX2, EXTL1, EYA4, F3, FA2H, FAAH, FABP5, FADS3, FAR2, FARP1, FAT4, FBLN2, FBLN5, FBN1, FBP1, FBXL7, FBXO2, FBXO32, FEV, FEZ1, FEZF2, FFAR3, FFAR4, FGF10, FGF11, FGF12, FGF14, FGF16, FGF18, FGF2, FGF20, FGF3, FGF5, FGF8, FGF9, FGFR2, FGFR3, FGFR4, FGFRL1, FGL2, FHL2, FIBCD1, FJX1, FLI1, FLNC, FLRT2, FLT1, FLT3, FLVCR2, FMN1, FNDC4, FNDC5, FOS, FOSL1, FOSL2, FOXA1, FOXA2, FOXB1, FOXB2, FOXC1, FOXC2, FOXD1, FOXD2, FOXD3, FOXD4, FOXE1, FOXE3, FOXF2, FOXI2, FOXJ1, FOXL1, FOXL2, FOXO6, FOXP2, FOXQ1, FRAS1, FRAT2, FREM2, FRMD3, FRMPD1, FRZB, FST, FSTL4, FUT4, FUT7, FXYD5, FZD1, FZD10, FZD4, FZD6, FZD8, GAB1, GAB2, GABBR2, GABRA1, GABRA2, GABRA4, GABRA5, GABRB1, GABRD, GABRG3, GABRQ, GAD1, GAD2, GADD45G, GAL, GAL3ST4, GALNT13, GALNT16, GALNT18, GALNT3, GALNT6, GALR1, GALR2, GAS1, GAS6, GATA2, GATA3, GATA4, GATA5, GATA6, GATM, GBX1, GBX2, GCH1, GCHFR, GDA, GDF10, GDF11, GDF6, GDF7, GDNF, GDPD5, GEM, GFAP, GFI1, GFRA3, GFRA4, GGN, GGT7, GHR, GHSR, GIPC3, GJA3, GJA9, GJB2, GJB6, GJC1, GKAP1, GLDN, GLIS3, GLP1R, GLRA1, GLRB, GNA14, GNAI1, GNAL, GNAO1, GNAS, GNAT1, GNG12, GNG4, GNG8, GOLIM4, GP1BB, GP5, GPC1, GPC5, GPC6, GPNMB, GPR101, GPR12, GPR135, GPR139, GPR149, GPR150, GPR153, GPR156, GPR157, GPR158, GPR176, GPR26, GPR27, GPR3, GPR37, GPR45, GPR50, GPR6, GPR83, GPR84, GPR88, GPRC5B, GPRC5C, GPRIN1, GPSM1, GRAMD1B, GRB10, GRB14, GREM1, GRHL2, GRIA4, GRID1, GRID2, GRID2IP, GRIK1, GRIK2, GRIK3, GRIK4, GRIN1, GRIN2B, GRIN2C, GRM1, GRM3, GRM4, GRM7, GRP, GSC, GSN, GSTM5, GSTO1, GSX1, GSX2, GTF2A1L, GUCY1A1, GUCY1B1, GUSB, GXYLT2, H2AC1, H2BC1, HAND1, HAND2, HAPLN4, HAS3, HCK, HCN2, HCN4, HCRTR1, HCRTR2, HDGFL3, HECW1, HELT, HES2, HES5, HES6, HES7, HEY1, HEY2, HEYL, HHAT, HHIP, HIVEP2, HLF, HLX, HMGA2, HMGN3, HMX1, HMX2, HMX3, HNF1B, HOXA1, HOXA10, HOXA11, HOXA13, HOXA2, HOXA4, HOXA5, HOXA6, HOXA7, HOXA9, HOXB1, HOXB13, HOXB2, HOXB3, HOXB4, HOXB5, HOXB6, HOXB7, HOXB8, HOXB9, HOXC10, HOXC11, HOXC12, HOXC13, HOXC4, HOXC5, HOXC6, HOXC8, HOXC9, HOXD1, HOXD10, HOXD11, HOXD13, HOXD3, HOXD9, HPCAL1, HPCAL4, HPGD, HR, HRH1, HRH2, HRH3, HRK, HS3ST2, HS3ST3A1, HS3ST3B1, HS3ST5, HS3ST6, HS6ST2, HS6ST3, HSD11B2, HSD17B1, HSDL1, HSF4, HSF5, HSPA12B, HSPA2, HSPB3, HTR1A, HTR1B, HTR1D, HTR1F, HTR2C, HTR4, HTR5A, HTR6, HTR7, HTRA1, HTRA3, HTRA4, HUNK, ICA1L, ICAM5, ID3, ID4, IDO1, IER5, IFNLR1, IGDCC3, IGF1, IGF1R, IGF2, IGF2R, IGFBP3, IGFBP4, IGFBP5, IGFBP6, IGFBPL1, IGSF21, IHH, IKZF1, IKZF3, IKZF4, IL10RA, IL11, IL12RB2, IL17RA, IL1RAP, IL20RA, IL27RA, IL36R, IL4R, IL6R, INA, INHBB, INPP1, INSL3, INSM1, INSM2, IRAK3, IRF2, IRF4, IRF5, IRF8, IRS4, IRX1, IRX2, IRX3, IRX4, IRX5, IRX6, ISL2, ISLR, ISLR2, ITGA1, ITGA11, ITGA2, ITGA4, ITGA7, ITGA8, ITGB3, ITGB8, ITPKA, ITPKB, JAG1, JAM3, JDP2, JPH1, JPH3, JPH4, JUN, KANK4, KAZALD1, KBTBD12, KCNA1, KCNA2, KCNA3, KCNA5, KCNA6, KCNA7, KCNAB1, KCNAB2, KCNAB3, KCNB1, KCNC1, KCNC2, KCNC4, KCND2, KCND3, KCNE3, KCNE5, KCNF1, KCNG1, KCNG3, KCNH1, KCNH2, KCNH3, KCNH5, KCNJ10, KCNJ11, KCNJ2, KCNJ3, KCNJ4, KCNJ5, KCNJ6, KCNJ8, KCNK12, KCNK13, KCNK15, KCNK2, KCNK3, KCNK4, KCNK6, KCNK9, KCNMB4, KCNN3, KCNQ1, KCNQ2, KCNQ3, KCNQ4, KCNQ5, KCNS2, KCNS3, KCNV1, KCNV2, KCTD1, KCTD12, KCTD8, KDELR3, KDR, KIF12, KIF1A, KIF21B, KIF3C, KIF5C, KIRREL3, KISS1, KISS1R, KL, KLF15, KLF4, KLHDC8A, KLHL1, KLHL14, KLHL40, KLRG2, KREMEN2, KRT18, KRT4, KRT7, KY, L3MBTL4, LAD1, LAMA4, LAMC3, LANCL3, LARP6, LATS2, LBH, LBX1, LBX2, LEF1, LEFTY1, LEMD1, LEPR, LFNG, LGALS3, LGI2, LGI3, LGR5, LGR6, LHFPL2, LHFPL3, LHFPL6, LHX1, LHX2, LHX3, LHX5, LHX6, LHX8, LHX9, LIMS2, LIN7A, LIN7B, LIPG, LMO1, LMO2, LMX1A, LMX1B, LONRF3, LOX, LOXL1, LOXL2, LOXL3, LOXL4, LPAR3, LRAT, LRFN2, LRFN3, LRFN5, LRIG1, LRP1B, LRP2, LRP4, LRP8, LRRC15, LRRC26, LRRC3B, LRRC4, LRRC7, LRRC8E, LRRK2, LRRN1, LRRN2, LRRTM1, LRTM2, LTA, LTB, LTB4R, LTB4R2, LTBP2, LTBR, LTK, LUZP2, LY6H, LYL1, LYN, LYPD1, LYPD3, LYSMD2, LYZL4, MAB21L1, MAB21L2, MAF, MAFA, MAFB, MAGEE1, MAL, MAL2, MAN1C1, MAP3K5, MAP6, MAP6D1, MAPK11, MAPK12, MAPK8IP2, MAPKAPK2, MAPT, MARCHF1, MARCHF3, MARCHF4, MARVELD3, MAST1, MATK, MATN2, MBOAT1, MC4R, MCAM, MCHR1, MCOLN2, MCTP1, MCUB, MDFI, MDFIC, MDGA1, ME3, MECOM, MEGF9, MEIS1, MELTF, MEOX2, MESP1, MESP2, METRNL, MFAP3L, MFHAS1, MFSD1, MFSD2A, MGAT4B, MGLL, MIXL1, MKX, MLF1, MLLT3, MLXIPL, MMD2, MMP15, MMP17, MMP24, MMP25, MMP28, MMP9, MN1, MNX1, MOCOS, MOGAT1, MOS, MOXD1, MRAS, MRC2, MSC, MSRB3, MST1R, MSX1, MSX2, MTARC1, MTNR1B, MXD4, MYB, MYL7, MYO16, MYO5B, MYOD1, MYRIP, NAB2, NACC2, NAGS, NALF2, NBL1, NCALD, NCAM1, NCAN, NCS1, NDN, NDRG1, NDST2, NEBL, NECAB1, NECAB2, NECTIN1, NEFH, NEFL, NEFM, NEGR1, NELL1, NELL2, NES, NEUROD2, NEUROG1, NEUROG2, NEUROG3, NEXN, NFASC, NFATC1, NFE2L3, NFIL3, NFIX, NGB, NGEF, NGF, NHLH2, NHLRC1, NHS, NIPAL1, NKAPL, NKD1, NKD2, NKX1-2, NKX2-1, NKX2-2, NKX2-3, NKX2-4, NKX2-5, NKX3-1, NKX3-2, NKX6-1, NKX6-2, NLGN2, NLRP6, NMBR, NMNAT2, NMU, NOD1, NOG, NOL3, NOL4, NOTO, NOTUM, NPAS1, NPAS2, NPAS3, NPAS4, NPHS2, NPNT, NPPC, NPR1, NPR2, NPR3, NPTX1, NPTX2, NPY, NPY1R, NPY2R, NPY5R, NR1I4, NR2E1, NR2F2, NR4A2, NRBP2, NRG3, NRGN, NRIP3, NRN1, NRP1, NRP2, NRROS, NRXN2, NSG1, NSUN7, NT5E, NTF3, NTN1, NTN3, NTN4, NTRK2, NTSR1, NTSR2, NUAK2, NXNL2, NXPH2, NXPH3, NXPH4, OAF, OCLN, OLFM1, OLFM2, OLFML2B, OLIG1, OLIG2, OLIG3, ONECUT1, ONECUT2, ONECUT3, OPCML, OPRD1, OSBP2, OSBPL5, OSM, OSMR, OSR1, OSR2, OTOP1, OTP, OTUD7A, OTX1, OTX2, OVOL1, OVOL2, OXT, OXTR, P2RX2, P2RX5, P2RY1, P2RY2, P3H2, P4HA2, P4HA3, PACSIN1, PAG1, PAK5, PANX1, PANX2, PAPLN, PAPOLB, PAPPA, PAQR4, PAQR5, PAQR6, PAQR9, PARD3B, PARD6G, PARP12, PARP8, PARVA, PAX2, PAX3, PAX5, PAX7, PAX8, PAX9, PCDH1, PCDH18, PCDH20, PCDH7, PCDH8, PCDHB1, PCNX2, PCSK2, PCSK9, PDE10A, PDE11A, PDE1B, PDE1C, PDE3A, PDE3B, PDE4A, PDE5A, PDE8A, PDE8B, PDGFB, PDGFRA, PDIA5, PDLIM2, PDLIM4, PDX1, PDYN, PDZD7, PELI2, PER2, PFDN4, PFKFB3, PFN3, PGF, PGM5, PGR, PHACTR1, PHF19, PHLDA2, PHLDB1, PHLDB2, PHOSPHO1, PHOX2A, PHYHIP, PIGZ, PIK3R5, PITPNM1, PITPNM3, PITX1, PITX2, PITX3, PIWIL2, PKDREJ, PKIA, PKIB, PKP1, PLA2G4E, PLAAT1, PLAU, PLCB1, PLCD1, PLCG2, PLCL2, PLCXD3, PLD5, PLEKHG6, PLEKHH2, PLEKHH3, PLEKHO1, PLK2, PLLP, PLPP4, PLSCR4, PLVAP, PLXNA1, PLXNA2, PLXNA4, PLXNC1, PLXND1, PMP22, PNMT, PODN, PODXL, POPDC1, POPDC3, POU2F2, POU2F3, POU3F1, POU3F2, POU3F3, POU3F4, POU4F1, POU4F2, POU4F3, PPARA, PPL, PPM1E, PPM1H, PPP1R16B, PPP1R1B, PPP1R3B, PPP2R2C, PRDM13, PRDM14, PRDM6, PRICKLE1, PRICKLE2, PRIMA1, PRKAG2, PRKAG3, PRKAR1B, PRKAR2A, PRKAR2B, PRKCA, PRKCB, PRKCE, PRKCH, PRKCQ, PRKD1, PRKG2, PRLHR, PRLR, PRMT8, PROK2, PROKR1, PROKR2, PROM1, PROM2, PROX1, PRPH, PRR15, PRR16, PRR18, PRRT1, PRRX2, PRSS12, PRSS23, PRSS36, PSD, PSD2, PSMB8, PSMB9, PSTPIP2, PTF1A, PTGDR, PTGER1, PTGER2, PTGER3, PTGER4, PTGFR, PTGIR, PTGIS, PTGS1, PTGS2, PTH2R, PTHLH, PTN, PTPN18, PTPN5, PTPRB, PTPRE, PTPRG, PTPRJ, PTPRR, PTPRS, PTPRT, PTPRU, PTPRZ1, PTX3, PVALB, PYGL, PYGO1, PYY, QPCT, QRFPR, RAB11FIP4, RAB15, RAB20, RAB27B, RAB32, RAB37, RAB38, RAB3B, RAB3IL1, RAB40B, RAB6B, RAC3, RALYL, RAMP1, RAMP2, RAPGEF3, RAPGEFL1, RASA3, RASAL1, RASD1, RASEF, RASGEF1B, RASGEF1C, RASGRF1, RASGRF2, RASL10A, RASL10B, RASL11A, RASL12, RASSF5, RAX, RBFOX1, RBM24, RBM43, RBP3, RBP4, RBPJL, REEP1, RELN, REM2, RERG, RET, RFX4, RGL1, RGL3, RGMA, RGMB, RGS10, RGS11, RGS16, RGS17, RGS2, RGS20, RGS6, RGS7BP, RGS8, RGS9BP, RHBG, RHCG, RHOBTB1, RHOJ, RHPN1, RHPN2, RIMS4, RIPK4, RIPPLY3, RLN3, RND1, RNF130, RNF144A, RNF144B, RNF152, RNF207, ROR1, ROR2, RPRM, RPRML, RPS6KA4, RPS6KL1, RRAD, RSPO1, RSPO2, RSPO3, RSPO4, RTKN, RTL5, RTN4R, RTN4RL1, RTN4RL2, RUFY4, RUNDC3B, RUNX1, RXFP3, RXRA, RXRG, S1PR3, S1PR5, SALL3, SAMD14, SAMD4A, SAMD5, SATB2, SCARA3, SCIN, SCN1B, SCN4B, SCN5A, SCN8A, SCNN1A, SCNN1B, SCNN1G, SCRT1, SCTR, SCUBE1, SCUBE2, SCUBE3, SDC3, SDK2, SEC14L2, SELENON, SEMA3D, SEMA3F, SEMA5A, SEMA5B, SEMA6A, SEMA7A, SEPTIN3, SEPTIN5, SERF1A, SERINC2, SERPINE2, SERTAD4, SEZ6, SEZ6L, SEZ6L2, SFMBT2, SFRP1, SFRP2, SFRP4, SFRP5, SGCB, SGCD, SGK3, SGPP1, SGPP2, SH2B2, SH3BP5, SH3PXD2B, SHANK3, SHC3, SHD, SHE, SHF, SHH, SHISA2, SHOX2, SIAH2, SIM1, SIM2, SIRPA, SIX1, SIX2, SIX3, SIX5, SIX6, SKAP1, SKOR1, SLC12A2, SLC12A5, SLC13A3, SLC16A12, SLC16A14, SLC16A2, SLC16A8, SLC16A9, SLC17A6, SLC17A7, SLC18A2, SLC18A3, SLC1A1, SLC1A2, SLC1A6, SLC22A3, SLC22A4, SLC24A2, SLC24A4, SLC25A21, SLC25A24, SLC25A29, SLC25A31, SLC26A4, SLC27A2, SLC2A13, SLC30A10, SLC30A2, SLC30A3, SLC32A1, SLC34A2, SLC35C1, SLC35D3, SLC35E4, SLC35F1, SLC35F3, SLC38A3, SLC41A2, SLC44A5, SLC46A2, SLC47A2, SLC49A3, SLC4A4, SLC5A1, SLC5A5, SLC5A8, SLC60A1, SLC6A1, SLC6A11, SLC6A2, SLC6A3, SLC6A4, SLC6A5, SLC7A10, SLC7A14, SLC7A2, SLC7A4, SLC8A3, SLC9A2, SLC9A3, SLC9A5, SLCO2A1, SLCO3A1, SLCO5A1, SLFN5, SLIT1, SLIT2, SLIT3, SLITRK1, SLITRK4, SLITRK5, SMAD6, SMAD9, SMARCA2, SMARCD3, SMC1B, SMPD3, SMPDL3A, SNAI1, SNAI2, SNCA, SNCAIP, SNCB, SNN, SNPH, SNTB1, SNTG1, SNX22, SNX33, SOBP, SOCS1, SORBS3, SORCS2, SORCS3, SOWAHA, SOWAHB, SOWAHD, SOX1, SOX11, SOX17, SOX18, SOX21, SOX3, SOX30, SOX4, SOX7, SOX8, SOX9, SP5, SP8, SP9, SPATA2L, SPINK2, SPOCK1, SPOCK3, SPON1, SPOP, SPRN, SPSB1, SPSB4, SPTBN4, SRCIN1, SRD5A2, SRF, SRMS, SSTR1, SSTR4, SSTR5, ST3GAL6, ST6GAL2, ST6GALNAC5, ST8SIA1, ST8SIA2, ST8SIA3, ST8SIA5, ST8SIA6, STAC, STAC2, STARD10, STARD13, STC2, STEAP3, STK32B, STK32C, STK39, STRA6, STXBP6, SULT2B1, SUN3, SUSD3, SUSD4, SVEP1, SYCP1, SYCP2, SYN2, SYNC, SYNDIG1L, SYNM, SYT10, SYT12, SYT13, SYT16, SYT6, SYT7, TACR1, TACR3, TACSTD2, TADA1, TANC2, TAP1, TBC1D24, TBC1D4, TBR1, TBX1, TBX15, TBX18, TBX2, TBX20, TBX21, TBX3, TBX4, TBXT, TCAP, TCF21, TDRD6, TEC, TEKT2, TESC, TEX12, TFPI2, TGFA, TGFB1, TGFB2, TGFB3, TGFBI, TGFBR2, TGFBR3, TGM2, THBD, THBS1, THBS4, THPO, THSD7B, THY1, TIFA, TIGD5, TIMP2, TIMP3, TIPE3, TLCD4, TLE2, TLL1, TLL2, TLR5, TLX1, TLX3, TM6SF1, TMC7, TMCC3, TMEM102, TMEM108, TMEM117, TMEM121, TMEM121B, TMEM130, TMEM132D, TMEM132E, TMEM151A, TMEM158, TMEM163, TMEM171, TMEM178A, TMEM181, TMEM25, TMEM26, TMEM44, TMEM45B, TMEM54, TMEM59L, TMEM63A, TMOD2, TMPRSS2, TNFAIP2, TNFRSF13C, TNFRSF19, TNFRSF21, TNFRSF8, TNFSF11, TNIP2, TNXB, TOX, TOX3, TPBG, TPM2, TPPP, TRAF5, TRAM1L1, TRHDE, TRIB2, TRIM14, TRIM15, TRIM36, TRIM44, TRIM47, TRIM50, TRIM62, TRIM65, TRIM7, TRIM9, TRPC6, TRPM6, TRPV4, TSHR, TSHZ1, TSHZ2, TSHZ3, TSPAN11, TSPAN12, TSPAN18, TSPAN2, TSPAN5, TSSK3, TTC22, TTC7A, TTC9, TTC9B, TUBA8, TUBB6, TWIST1, TWIST2, UCN, UCP1, UGGT2, UNC5A, UNC5B, UNC5C, UNC5D, UNC93B1, UNCX, USH1G, USP44, UST, VAMP5, VASH1, VASH2, VAV1, VAV3, VAX1, VAX2, VDR, VGF, VGLL2, VIM, VIPR1, VIPR2, VLDLR, VSNL1, VSTM2A, VSTM2B, VSTM2L, VSX1, VSX2, VWA2, VWC2, WDR54, WDR86, WIF1, WLS, WNK2, WNT1, WNT10A, WNT10B, WNT11, WNT16, WNT2, WNT2B, WNT3, WNT3A, WNT4, WNT5A, WNT6, WNT7A, WNT7B, WNT8A, WNT9A, WNT9B, WSCD2, WT1, XYLT1, ZBTB16, ZBTB46, ZBTB7C, ZDHHC14, ZDHHC2, ZDHHC23, ZFHX4, ZFPM1, ZHX1, ZHX2, ZIC1, ZIC2, ZMAT3, ZMIZ1, ZNF319, ZNRF4, ZYX
